Paper: PMC6282001
Source: Rummagene, which extracts columns of genes from supplementary tables. Genes are given as human symbols even where the study used another organism, and not in the table's order.

Column: Table_1.xls-Table_S2-GeneSymbol; Table_1.xls-Table_S5-GeneSymbol; Table_1.xls-Table_S8-gene_1; Table_1.xls-Table_S8-gene_2
Caption: stage 4 patients had inferior outcomes to those of stage 4s patients (Supplementary Figure **S1**)  Click here for additional data file
Genes (130): CENPM RASL10B PCLAF NME2 RMI2 ZNF695 NCAPG H2AC8 ERCC6L SLC22A15 BLM UBE2S DCTPP1 TK1 TAC3 TAFA5 GINS2 ENDOG MND1 FADS1 SAAL1 CENPN CD86 E2F1 PAGE5 BZW2 TICRR SPINK5 CDC25A TMEM97 HMGB3 BRCA1 NPPC CDCA2 CCNB2 CPNE7 LGSN CENPF PDK1 LIX1 H1-5 NME1 CCNB1 TWIST1 CHEK1 DSCAM LY6H FEN1 KIF15 KCNJ6 CDT1 DLL3 SOHLH2 F12 CRYGD PTTG2 RAD51 PRRX2 ABCC4 DTL FABP6 RFLNA STK33 PTPN5 SVIP HK2 NTS NDC80 TEX19 RLN2 PROK2 SKA1 POPDC3 PTTG1 UHRF1 BMP7 BIRC5 E2F3 KIF18A GSC MCM10 TLL2 DLX5 RTKN2 MAD2L1 LDHA ODC1 EBF3 ASPNAT UBE2C PAGE2B EXO1 CDCA5 NCAN CKS2 THEM6 SLCO4A1 MCM2 RBFOX3 MAGEA10 SAC3D1 CDC45 PAGE2 DHFR PTRH2 CDK1 ALK MYCN HOXD10 PBK NTHL1 LY6E FEV DYDC2 FANCD2 AHCY RUMY4 H1-2 PRAME NEK2 ALYREF TEX15 HPDL RRM1 CBLN1 RHBG RET H2AC16 LMO3 RPL22L1

Column: fgene-09-00589.nxml--Gene_symbol
Caption: selected as a gene signature in predicting the vital status of NB patients (Table **2**)  Top 10 genes with high Gini importance by the random forest algorithmNCANAHCYSTK33UBE2SEXO1ERCC6LSLCO4A1CKS2MAD2L1MND1
Genes (10): AHCY ERCC6L UBE2S NCAN SLCO4A1 CKS2 EXO1 MND1 STK33 MAD2L1
